Gene lists read by software from the paper's tables and supplementary files (Rummagene). Names were converted to human gene symbols, whatever the organism studied; row order is not kept.

Genes (8): CD200R1, CD209, CD274, CD80, CD86, IRF6, LILRB4, MRC1
Column: ppat.1008799.s011.xlsx-Fig_3A-Unnamed_0
Caption: Excel spreadsheet of all figure data.(XLSX)  Click here for additional data file

Genes (5): CD209, CD274, CD86, LILRB4, MRC1
Column: ppat.1008799.s011.xlsx-Fig_S2A-CD80
Caption: Excel spreadsheet of all figure data.(XLSX)  Click here for additional data file

Paper: PMC7500643
